Paper: PMC10310744
Source: Rummagene, which extracts columns of genes from supplementary tables. Genes are given as human symbols even where the study used another organism, and not in the table's order.

Column: 41531_2023_550_MOESM1_ESM.xlsx-Supplementary_Table_5-Unnamed_3
Caption: Our genome-wide search identified **1**  Supplementary Material
Genes (55): ASXL3 BAG3 BIN3 BRIP1 BST1 CAB39L CRHR1 CRLS1 CTSB CYRIB DGKQ DLG2 DNAH17 DYRK1A ELOVL7 FAM171A2 FAM47E FAM47E-STBD1 GAK GBF1 GCH1 GPNMB HIP1R IGSF9B INPP5F IP6K2 ITGA8 ITPKB KCNIP3 KCNS3 KPNA1 LCORL LRRK2 MAP4K4 MCCC1 MED12L MIPOL1 NOD2 PMVK RAB29 RABEP2 RETREG3 RIT2 RNF141 RPS6KL1 SCARB2 SETD1A SH3GL2 SIPA1L2 SPPL2B SYT17 TMEM163 TRIM40 UBAP2 WNT3

Column: 41531_2023_550_MOESM1_ESM.xlsx-Supplementary_Table_5-Unnamed_9
Caption: Our genome-wide search identified **1**  Supplementary Material
Genes (146): ABTB3 ACAN ADAM12 ADCY9 AGAP1 ALS2 ANK3 ANKRD34B ANKS1B ARHGAP24 ATOH1 B3GAT2 BAZ2A C2orf69 CAB39L CAND2 CARS2 CCDC146 CCL26 CELF5 CLEC16A CNGB3 CNTNAP2 CNTRL COL27A1 COL4A2 CPED1 CRB3 CSRP2 DCTN4 DHODH DLC1 DNAH1 DNAH14 DNAJB6 DSC3 EGFLAM EPHB2 EXD3 EXOC4 FGFRL1 FMNL1 FNIP1 FRAS1 FTCDNL1 GC GLIS3 GLOD4 GNA14 GPC5 GPM6A GRIA1 GRID1 GRIK4 GRM4 HBG2 HSPA4 HTR2A INO80E JAKMIP3 KCNH6 KCTD20 KIF1A LRGUK LRP1 LRRC1 LRRC4C LRRC74A MADD MAP7D1 MCTP1 MEGF9 MICB MKLN1 MRM3 MSH4 MTIF2 MUC16 NCR2 NFIA NFIB NFKB1 NGDN NLGN1 NSFL1C NSL1 NTMT1 NUDT9 ODAD3 OR4D9 PCSK6 PDZD2 PECR PEX11G PLPP4 PPEF2 PRCP PRKCSH PRRC2A PTPRE PTPRQ PXK RAB11FIP4 RCN1 RNF17 RPGRIP1L RUFY4 RXRA SERPINA12 SEZ6L SHISA9 SLC13A5 SLC25A29 SLC6A17 SLC9A9 SMYD3 SNCB SNX29 SUCLG2 TCTN2 TFCP2 THSD7A TIMELESS TMEM132B TMEM192 TMT1A TPK1 TRPM3 TSBP1 TTC12 TTC23 TTC39B TTLL5 TWIST2 TYW5 VWA5B1 VXN YLPM1 ZCCHC10 ZDHHC17 ZFP91 ZNF385D ZNF397 ZNF569 ZSCAN2 ZSCAN30
